Paper: PMC12339377 (part 4 of 5)
Source: Rummagene, which extracts columns of genes from supplementary tables. Genes are given as human symbols even where the study used another organism, and not in the table's order.

Column: 41587_2024_2403_MOESM3_ESM.xlsx-TableS6_LPS_screen_GEPs-Unnamed_35
Genes (186): HSP90AA1, BATF, EEF1A1, RPL23A, SAMD9, RPS6, GPATCH4, CHST12, CXCL1, PTGER4, IFIT3, ISG20, SAMSN1, RPS15A, GPR155, GBP1, GBP4, CFL2, ODF2L, CD38, PLAAT4, CXCL10, IFI35, HIVEP1, NFKBIZ, RPS3, AREG, RTP4, IFIT1, DDX60L, IL7R, GPR171, CLEC2B, LY6E, IFIH1, CD69, GIMAP7, RPS18, ZNF267, AIM2, IFITM3, SLFN5, TNFSF13B, PLSCR1, DTX3L, IRF1, NT5C3A, ACTG1, IFI6, IFI16, HELB, PNPT1, JUNB, RPLP2, PIM2, DDX60, SPATS2L, ADTRP, RPL13, FAM177A1, MT2A, LTB, GBP2, TNF, RBM43, ZFP36, ZBP1, IFIT5, OAS2, INHBA, CCR7, ITGA6, RPS12, ADAM19, FRMD4B, PPM1K, FURIN, IL2RA, NFKB1, TNFRSF4, RPS8, PARP14, SP100, GBP5, RPL10A, TIFA, IFIT2, RPL9, GIMAP4, CMPK2, RPSA, SLAMF1, PDK1, RPL7, SAMD9L, SLC2A3, LAMP3, RPL21, GLRX, SERPINB1, FAS, ISG15, XAF1, HELZ2, RPL5, EIF2AK2, STAT1, BIRC3, HERC5, OASL, ICOS, RACK1, RPS16, PGAP1, STING1, IFI44L, RSAD2, RPS2, SYNE2, MTHFD2, TNFSF10, FKBP5, TRIM22, ARID5B, MX1, HERC6, KLF6, LTA, VMP1, RPL12, RPS11, PIM1, RNF213, EPSTI1, IKZF3, RIGI, BCL2, IL4I1, ENO1, TRANK1, RPS3A, ETV6, PALM2AKAP2, PDE4B, DDIT4, SELL, NFKBIA, PDCD4, IFI44, POU2F2, PRDM1, RPS13, HSPA8, HIF1A, BTG2, GPRIN3, SOCS1, IPCEF1, NABP1, USP18, APOL6, IL32, DDX21, ZC3HAV1, HLA-DRA, SP140, RPL10, TMSB10, MX2, ALPK1, GPR183, ACO1, BST2, OAS3, H3-3B, RPL28, RPS5, HSP90AB1, SAT1, RGS1, RPLP0, PARP9, OAS1, MYC, SP110, SOCS3

Column: 41587_2024_2403_MOESM3_ESM.xlsx-TableS6_LPS_screen_GEPs-Unnamed_36
Genes (118): PPP1R15A, ID2, SLC11A1, NFKBIZ, H1-3, CSF3R, TUBB4B, GADD45B, EGR3, EGLN3, ATP1B2, SREBF1, MAFB, EREG, INSIG1, H1-5, GADD45G, IRAK3, HERPUD1, ERN1, SERPINE1, ID3, H4C15, PHLDA2, MAFA, CRISPLD2, CXCL1, CCL20, JPT1, ATP6V0A1, ARC, ABCG1, NFKBIA, AFMID, H2BC18, CKS2, VEGFA, VCAN, PTX3, TNFSF9, CITED2, CHAC1, TNF, CD83, TFRC, FABP5, ARL6IP1, DAPK1, HLA-DRA, THBS1, H4C3, ADM, NFKB1, IRF8, JUNB, OSM, H3-7, DUSP1, CXCL3, HSP90AA1, ITGAX, DUSP2, RHOB, HMOX1, SGK1, EFNB2, NOP56, RRAD, HSPA2, H2AC6, HSPA6, CYP1B1, NFKBID, SAT1, HSPA1A, RASD1, ABCA1, IER2, NRARP, LGALS1, ZFP36, LMNA, BAIAP3, FOS, MARCKSL1, ADGRB1, PLCG2, MT-ND6, H2BC9, DNAJB1, FTCD, SOX4, KLF4, GPM6A, FOSB, HES1, HSPH1, NR4A1, RGS2, SQSTM1, SCD, BAIAP2, HEXIM1, HSPA8, HSPA1B, LYZ, ACTN2, ATF3, EGR1, H2AC11, MXD1, DDIT4, BTG2, CDKN1C, PLK2, JUN, EZH2, TNFAIP6

Column: 41587_2024_2403_MOESM3_ESM.xlsx-TableS6_LPS_screen_GEPs-Unnamed_37
Genes (140): ATXN1, CAMK2N1, GOLGB1, GPR65, SP140, SMAD5, KIF5C, MIS18BP1, RPAP2, GAB3, ITGB1, JAML, MYO1F, ABCB1, CD226, PMEPA1, NIBAN1, SOS1, IL32, LYAR, CDC42EP3, CHST12, PERP, PRF1, CXCR6, GNPTAB, GZMB, GATA3, C1orf21, RNF213, SLAMF1, RPS19, A2M, GZMA, ERN1, EZR, IKZF3, CCL5, MAF, SP100, KIF21A, IL7R, TNFAIP3, SLC4A10, GK5, IQGAP2, USP46, CTSC, SLC5A3, MYBL1, ORAI2, METRNL, SQSTM1, FASLG, TPM4, B3GALT2, APOBEC3G, RPS16, AUTS2, EOMES, GAPDH, KLRB1, GPR171, SYTL2, RORA, KLF6, ITGA1, GNLY, SAMD3, MDM2, EPHA4, GPRIN3, CXCR3, PRDM1, CLIC3, CLDND1, SAMSN1, ANXA1, PHACTR2, PDE4B, TNFSF14, ZFP36L2, CEBPD, SYTL3, CST7, CCR6, LPP, PPP1R14B, ZEB2, MCTP2, ITGA4, PRR5L, ZBTB16, FKBP11, ZC3H13, PDE4D, C12orf75, DUSP16, IFI16, DPP4, FTH1, PYHIN1, CXCR4, HOPX, HSP90B1, SYNE2, IL18RAP, MPZL3, KLRC1, USP8, S100A4, CRIP1, S1PR5, YWHAH, F2R, KIAA0319L, SH2D1A, ALOX5AP, GABARAPL1, CHD9, ODF2L, ZBTB38, JOSD1, IL18R1, NKG7, CLEC2B, RAB11FIP1, PDCD4, SKAP2, PIK3R1, KLRD1, SLA, GZMK, AHNAK, FGFBP2, SPN, PTPN22, LGALS3, MT-ND6, SLFN5

Column: 41587_2024_2403_MOESM3_ESM.xlsx-TableS6_LPS_screen_GEPs-Unnamed_38
Genes (148): RPL10A, TARS1, EZR, IL32, GPATCH4, RPS16, CD52, KLF2, HSP90AA1, SEC11C, ING2, MTHFD2, SQSTM1, RGCC, TOB2, RPL6, CCND2, RACK1, SCD, H3-3B, CALR, MANF, RPL37A, RPS20, RPL4, PKIA, RPS18, RPLP0, RPL22L1, GIMAP7, TYW3, ACTG1, PLIN2, CKS2, CDK2AP2, RPS15, SDF2L1, RPS12, STMN1, ITM2A, RFLNB, ESF1, MFHAS1, RPL23, ENO1, RPS2, SFXN1, AQP3, SOS1, TMSB10, DDX21, HSP90B1, NUS1, TAF1D, RPL27A, ATF5, YWHAH, RPS13, CYP51A1, RPS17, GPRIN3, RPL28, HEXIM1, RPS10, DCXR, SPTY2D1, HSPB1, RPL23A, HSPD1, RPL18A, BAX, PABPC1, RPL41, NOP56, TRIP11, MAFG, FKBP5, LTB, RPS27L, RGS10, GTF3A, USP8, RPS3, FTH1, PHPT1, RPL7, GYPC, RPL21, RPS8, RPL37, RPL31, RPS11, RPSA, RPL9, HMGB2, S100A4, HSPA5, RPL10, MAL, ZC3H13, ARL6IP1, FABP5, SLC25A4, CRIP1, NCOR2, RPS3A, JPT1, RCC1, PHF6, ODC1, HSP90AB1, IKBIP, MARCKSL1, TCEAL4, RPL5, RPL17, RPL13A, RYBP, LBH, ADI1, HSPH1, HSPA8, TUBB4B, RPS19, FKBP11, GAPDH, GOLGB1, PPDPF, PSAT1, PPAT, EEF1A1, H4C3, ZMAT3, RPF2, RPL13, RPL12, IL7R, PAICS, RPS5, RPS15A, RPLP2, ITGB1, NME2, TIGAR, DBF4, RPS6, HMGN2, CD7

Column: 41587_2024_2403_MOESM3_ESM.xlsx-TableS6_IFNb_screen_GEPs-Unnamed_1
Genes (158): ABCG1, ATF5, H3-3B, ADI1, TXN, PKIA, ZMAT3, LUZP1, TSPYL2, MANF, H2AZ1, BZW1, NCOA7, TRIB3, RTF1, EEF2, LDLR, EIF4A3, TPI1, HERPUD1, GOLGB1, STMN1, UTP11, GCLM, RYBP, CKAP2, HSP90AB1, ABHD5, MYL6, PRDX1, RPS26, SLC25A4, COX6A1, KIF20B, STIP1, RPL28, CYCS, RPS16, BACC1, DNAJC1, GADD45A, LAP3, BTG3, UBC, OAZ1, TFRC, IDI1, TARS1, RPL23, LSMEM1, CALR, PPDPF, CREM, RPS27L, PSAT1, SRSF3, HSPH1, IKBIP, NME2, PPP1R15A, INSIG1, TXNRD1, IER5, DNAJC3, CD7, CIRBP, HYOU1, RPL7A, IL6ST, HSPD1, PKM, CKS2, FTL, EPB41L2, SPTY2D1, IRF7, HSPA5, CPEB4, MED31, GMNN, SELENOS, TALDO1, TMSB10, MAFG, JUND, SLBP, XBP1, GPRIN3, TUBB4B, APLP2, DNAJB9, SLFN11, POLR2L, ING2, UBE2S, HMGB2, PDZD8, EZR, CDK2AP2, RPLP0, ODC1, BUD31, PPA1, NUCB2, SLC3A2, HEXIM1, DNAJA1, FABP5, HSP90AA1, ANXA5, SEC61B, UAP1, EIF5B, PHPT1, SQSTM1, LRIF1, SCD, CYP51A1, NEU1, HSP90B1, RPS24, MAP1LC3B, MTHFD2, BAX, DCXR, SREBF1, MARCKSL1, PHF6, DBF4, DDIT3, SEC61G, UBL5, SEC11C, COX17, DYNLL1, KPNA2, EZH2, CEBPB, UQCRQ, SDF2L1, SRGN, ZNF26, RGCC, RPS18, BTLA, GAPDH, LARP1B, TAF1D, RPS5, UBB, LMO4, TOP1, HSPA8, HMGN2, GPX4, ARL6IP1, ACTG1, CTNNAL1

Column: 41587_2024_2403_MOESM3_ESM.xlsx-TableS6_IFNb_screen_GEPs-Unnamed_2
Genes (94): EPSTI1, MLC1, APOC1, TESC, APOC2, CPPED1, ABO, PDZD8, BCAT1, CDC42BPA, SMIM10, NCF4, IGFBP7, HOXA6, PRSS57, KIT, TEX9, SERPING1, TFEC, CYTL1, HTR1F, SPN, GSE1, STON2, CAVIN1, HHEX, P2RX1, TRIM58, EMID1, SLC40A1, EHHADH, CMBL, MPP1, ADAM28, ZNF385D, ZEB2, LYL1, LAP3, SCN9A, TFRC, CA8, HOXA5, IGSF10, NFIA, SH3RF1, CD38, ACSM3, NPR3, ST8SIA6, CRACD, IRAK3, SLC27A2, BTK, TAL1, SPP1, IL1B, SNCA, ZNF618, HOXA10, SERPINE2, RNF130, APOE, CBFA2T3, ITGA2B, GMPR, TCF4, CDK6, SPTA1, RAB37, ADCY6, MCTP2, ALDH1A1, TST, ZNF521, TPSB2, ICAM4, UACA, BMP2K, MAP7, LRMDA, SEMA3C, NFE2, CNRIP1, TF, TFPI, TPSAB1, KCTD3, HACD1, IGF2BP2, IFI27, CSF1, PKD2, CD84, KLF1

Column: 41587_2024_2403_MOESM3_ESM.xlsx-TableS6_IFNb_screen_GEPs-Unnamed_3
Genes (206): STAT2, SERPINB9, ITGA6, NMI, PNPT1, NT5C3A, GPR180, ALPK1, RPS18, RPS6KA5, IFITM2, APOL1, GIMAP1, HNRNPA1, ACTG1, TNFSF13B, BCL2L14, ARHGEF3, IFI6, SYNE2, SAMD9, RPL7A, COTL1, PLSCR1, CFLAR, PARP14, PHF11, TANK, IFIT5, HERC5, GBP5, LY6E, BLZF1, TRIM56, BAZ1A, INPP4B, PDCD4, APOL2, IPCEF1, DDX60, PARP9, CLEC2B, SLFN13, PIM1, IFIH1, RSAD2, UBE2L6, ABCA1, DRAP1, KLF5, OAS1, HSP90AA1, FAS, CMTM8, COX17, CHMP5, HELB, BRCA2, GPR155, LPAR6, SAMD9L, PABPC1, AZI2, IFI16, NFKBIZ, ODF2L, GPATCH4, TNFSF10, IFITM1, IFIT1, PCED1B, SP100, GBP2, TENT5A, USP18, SERPINB1, SP110, SELL, MYL12A, BCL2, MX2, ARAP2, PGAP1, IFI44L, STING1, GIMAP6, CTSL, H3-3B, GBP1, PLAAT4, GBP4, IFIT2, OASL, SMCHD1, PIM2, RBM43, PPM1K, HSPA8, BST2, NUB1, HSP90AB1, GIMAP5, XAF1, SERPINB6, ZC3HAV1, UPP1, BMPR2, FLT3LG, IRF1, SOBP, IFI44, SPATS2L, HIVEP1, CCR7, SCML4, SOS1, DDX60L, CLIP1, SAMHD1, ISG15, XRN1, APOL6, ATP10A, CXCL10, IL6ST, TMSB10, ISG20, GIMAP8, GIMAP7, UBC, CASP1, RPS24, ZBP1, LGALS9, TRIM22, SLFN5, DNAJC15, PALM2AKAP2, MX1, PI4K2B, IRF7, GBP3, L3MBTL3, OAS3, IFITM3, PSMB9, ERAP2, ZNF267, LAP3, RTP4, ANK3, PPA1, STAT1, CASP4, EIF2AK2, LY96, WARS1, MT2A, ETV7, EPSTI1, SLFN12L, OAS2, HSH2D, HAPLN3, TARBP1, RASGEF1B, NABP1, HIF1A, RPL28, CMPK2, RNF213, TRANK1, MYC, TOP1, TMEM140, LAMP3, HELZ2, ZNFX1, KDSR, AFF1, TRIM21, IFI35, DTX3L, CHST12, PLAC8, ADTRP, RIGI, LGALS3BP, HERC6, GIMAP2, CCDC146, DNAJA1, N4BP1, SP140, CARD16, SKIL, SAT1, DAPP1, TRIM14, MTHFD2, CLEC2D, TRIM38, IFIT3, LPIN2, SOCS1, GIMAP4

Column: 41587_2024_2403_MOESM3_ESM.xlsx-TableS6_IFNb_screen_GEPs-Unnamed_4
Genes (108): IER2, RGS2, RHOB, FOSB, STAB1, POU3F1, IL1B, PLIN5, GADD45G, CXCL2, EGR1, HSPA1B, FSCN1, PLK2, MYCL, RRAD, SLC7A11, CITED2, HSPA1A, EPAS1, TENT5B, MAFB, SLC7A5, NRARP, H2AC12, ARC, GPRC5A, H2BC18, KLF4, CDC20B, HMOX1, SGK1, IRAK3, OSM, CRISPLD2, G0S2, NR4A1, SAT1, JUNB, FOSL2, H4C2, PLAUR, THBS1, IER3, PLCG2, TPI1, ERN1, CNR1, BAIAP2, SOCS3, ATP1B2, ID2, CEBPB, ADM, HES1, DUSP1, DOCK5, DNAJB1, TNFSF9, H3C10, ITGAX, CDKN1C, PIK3R3, HSPA2, IER5, TUBB2A, PPP1R15A, EGR3, ATF3, H3C1, PHLDA2, RASD1, JUN, EFNB2, LMNA, CYP1B1, CDKN1A, HEXIM1, VEGFA, EGLN3, H2AC11, CXCL8, MAFA, IER5L, GADD45B, PID1, KCTD12, DAPK1, COXFA4L3, PHLDA1, ACTN2, THBD, TUBB4B, H2AC16, FLNA, TNF, SERPINE1, ZFP36, SLC11A1, HSPA6, ADRB2, HSPA8, FOS, DDIT4, CXCL3, IFI30, ADGRB1, SOX4

Column: 41587_2024_2403_MOESM3_ESM.xlsx-TableS6_IFNb_screen_GEPs-Unnamed_5
Genes (131): EEF2, SLC25A24, FTL, SNX9, ERN1, CCL20, RAB27A, EVI2B, RPS18, PDCD4, AFDN, JAML, MFHAS1, SYTL2, UPP1, USP46, LUZP1, ANXA2, CLIP1, SYNE2, HNRNPA1, FLT3LG, ITGA4, IL18R1, IL32, RORA, GREM2, S100A10, FURIN, CYBA, S100A6, MYL12A, SEC61B, ZNRF1, SPN, PTGER2, AHNAK, MYL6, CLDND1, LYAR, VIM, BHLHE40, DPP4, CLIC1, HSP90AA1, ADAM19, CXCR4, TPM4, RNF213, IQGAP2, PIM1, CCR6, VMP1, ANXA1, SAMSN1, PPP1R14B, FUT7, TNFRSF4, KDSR, CAMK2N1, GAPDH, ANTXR2, MAF, UBC, B3GALT2, CDC42EP3, ZFP36L2, CD2, GPR65, EVI2A, FTH1, NME2, FAS, AUTS2, PERP, ANXA5, AIM2, CFLAR, SOS1, LIMS1, GPR183, ODF2L, AHR, GPR171, DNAJC1, ALOX5AP, S100A4, TXN, ITGB1, SEC61G, RPS16, TIMP1, TANK, YWHAH, LTB, NIBAN1, STOM, IL7R, TNFSF13B, S100A11, CLEC2B, IL4I1, KLRB1, AQP3, OPTN, RPLP0, RPL28, PTPN13, PRDM1, SPATS2L, ISG20, CFH, PABPC1, TNFRSF18, DUSP16, CRIP1, KLF2, GALM, GAB3, RPL7A, FRMD4B, EZR, CTNNA1, TMSB10, PLP2, KLF6, HOPX, PMEPA1, CD63, PDE4D, LGALS3

Column: 41587_2024_2403_MOESM3_ESM.xlsx-TableS6_IFNb_screen_GEPs-Unnamed_6
Genes (179): MYC, PMAIP1, SCN2B, KLF9, PTGER4, EZH2, SGK1, YAF2, H1-10, TSPYL2, EFNB2, IFIT2, ZFP36, H4C3, ZNF844, RYBP, HIF1A, PRDM1, SLC16A14, DNAJB1, MGARP, YPEL5, ARRDC3, SYT16, TAF1D, BIRC2, ETV3, IER5, IL23A, IDI1, RGS2, HEXIM1, DNAJC3, SAMSN1, PTPN22, OR5AU1, ANKRD33B, YES1, ZC3H7A, NFKB2, RASGEF1B, SAR1A, PELI1, SLA, PHLDA1, BZW1, CREM, UBC, RP9, CLEC2B, AHR, DNAJC25, IRF1, REL, BHLHE40, HSPH1, CXCR4, PM20D2, DUSP2, LSMEM1, CD40LG, GADD45B, HMGN2, SELENOS, CD69, TANK, EZR, GEM, DUSP16, ZC3HAV1, PLK2, HSPA8, ENPP2, NR4A1, GPCPD1, VPS37B, STC1, ZC3H12A, TFRC, JUNB, CD83, TAGAP, TNFAIP3, ZNF331, PIK3R1, CASP3, MYLIP, ICOS, GPR18, MAP3K8, MRPL1, TOP1, SPRY1, BIRC3, CDKN1B, ID2, NFKBIZ, GPR183, ZSWIM6, KLF5, PIM1, DDIT4, KLF6, NFKB1, PCK1, DNAJB9, HIVEP1, HNRNPA1, ZEB1, FAM177A1, GADD45G, ARFGEF3, TIPARP, BCL2, JUN, KLF10, BCL2A1, BCL6, GABPB1, TENT5C, NR4A3, GOPC, FOS, SLC3A2, ODC1, CTLA4, HERPUD1, MBIP, FOSL2, HMGB2, RGS1, DNAJA1, RELB, HSPA5, H3-3B, EIF4A3, DUSP1, IRF4, SLC2A3, EGR2, RPL22L1, HSP90B1, SPTY2D1, CITED2, PPP1R15A, SNX9, SRGN, GADD45A, NR4A2, TXNIP, ACTG1, POLR1F, ZBTB10, BATF, TUBB4B, BTG3, SNAPC1, PIM3, ELL2, PDE4D, RGS16, ZBTB21, SCML1, NR1D1, ZFP36L2, TSC22D3, BUD31, DDIT3, UBB, IER2, CFL2, AREG, XBP1, SRSF3, CHRNA9, ZNF267, SOCS3, MXD1, NFKBIA

Column: 41587_2024_2403_MOESM3_ESM.xlsx-TableS6_IFNb_screen_GEPs-Unnamed_7
Genes (55): RPS18, PABPC1, PLAC8, MAL, RPS27L, IL7R, SELL, CD8B, RPS24, IPCEF1, CCR7, TMSB10, KLRK1, NRCAM, RPS16, ZMAT1, RPL28, ITGA6, RPL23, SERPINB6, RGCC, SCML1, CD27, LTB, KLF2, CD55, CERS6, PDCD4, S100A10, TTN, FTL, RPS5, LEF1, FHIT, CD8A, IL6ST, NUCB2, GIMAP1, TXK, HMGN2, AP1M1, RPAP2, ARHGEF3, HNRNPA1, RPL7A, NELL2, PASK, GIMAP5, GIMAP7, PDK1, GIMAP2, CARS1, LRRN3, VIM, ANKRD26

Column: 41587_2024_2403_MOESM3_ESM.xlsx-TableS6_IFNb_screen_GEPs-Unnamed_8
Genes (96): GCDH, CALR, ECHS1, METRN, GIPC1, FXYD7, H1-0, IZUMO4, BZW1, CHTF18, RAD9A, AP2S1, H1-4, NOLC1, SYAP1, STMN1, CYP46A1, GPX4, DDAH2, GPN3, H3-3B, CRIP2, EEF2, FGF22, GAPDH, RPLP0, PCMT1, CDC37, TOP2A, RPS16, UBB, NQO2, H1-1, COX6A1, DSTN, ROMO1, CKS2, PTTG1, UQCRQ, PAFAH1B3, BOLA3, RPS26, HSP90AB1, UBE2S, GMCL1, H1-5, H1-3, RPL23, PLXNA3, ATG2A, HDAC1, CRELD2, TMEM256, NAA38, JUND, KIF3A, MKNK2, EIF5B, G6PD, POLR2L, RCN3, ANAPC11, CETN2, H4C3, JPT1, MARCKSL1, H1-10, ARL6IP1, SPATA33, RPL7A, LAGE3, SNAPC1, UBL5, RPS5, INAFM1, TM7SF2, MYL6, NDUFB3, NDUFA2, ATP6V0A1, PCSK1N, RTF1, RPS18, PRKACA, OAZ1, RPS24, DCXR, TXNIP, DYNLL1, GLRX5, H2AJ, BAIAP3, NOSIP, STUB1, PIERCE1, RPL28

Column: 41587_2024_2403_MOESM3_ESM.xlsx-TableS6_IFNb_screen_GEPs-Unnamed_9
Genes (156): KLRF1, SAMD3, CHST12, SYNE2, CASP4, SEC61G, FASLG, APOBEC3G, CST7, DUSP16, OASL, CYBA, CLIC3, PSMB9, SLAMF7, DNAJC3, SKAP2, TRIM22, PLEK, LRP8, MYBL1, BST2, CEBPD, TYROBP, IL18RAP, TNFSF14, SEC61B, NCR3, XCL2, SLFN5, GNLY, N4BP1, PHACTR2, SRGN, BZW1, ITGA1, SP100, GBP5, ZNRF1, AUTS2, KIAA0319L, SYTL2, NKG7, LUZP1, CD8A, VPS37B, MYL12A, CD63, PLAAT4, IL18R1, EOMES, GAB3, DRAP1, ARHGAP26, APOBEC3C, PYHIN1, SLFN12L, ARAP2, MX2, SLC4A10, CCL5, CCR5, EPHA4, GZMH, CXCR4, RAB27A, PARP14, PPP1R14B, ZEB2, CCL4, FRMD4B, KLRC2, ITGA4, UPP1, P2RY14, C1orf21, MCTP2, PRF1, PTPRE, P2RX5, KLRK1, A2M, DPP4, GPR65, GZMK, METRNL, ZBTB16, FGFBP2, NIBAN1, KLRB1, APOBEC3H, GABARAPL1, C12orf75, ACTN4, NPC1, SIPA1L2, KLRD1, PRSS35, NRIP1, PTPN22, ACTG1, ADAM12, FURIN, KLRC1, IL23R, GK5, SH2D1B, CTSC, ANXA1, LAG3, CXCR3, XBP1, F2R, DTHD1, SKIL, GZMB, CASP1, CXCR6, CLEC2B, GZMA, RNF213, ODF2L, IKZF3, ERN1, RORA, SLC7A5, PLSCR1, PDCD4, DUSP2, LYAR, CFLAR, CDC42EP3, IL2RB, IL4I1, MAP3K8, SLFN13, PDE4D, UBC, CLIC1, PMEPA1, ALOX5AP, PIM1, STOM, RPAP2, PTMS, ISG20, IKZF2, ABCB1, DKK3, JAML, CD2, IL32, SPATS2L, HOPX, IL7R, B3GALT2

Column: 41587_2024_2403_MOESM3_ESM.xlsx-TableS6_IFNb_screen_GEPs-Unnamed_10
Genes (227): DAB2, PLOD2, NREP, HDC, LGALS9, NPR3, CD34, TESC, GP1BB, TAFA2, CNRIP1, CAVIN2, HPGDS, HBD, CABLES1, RHEX, GATA2, GUCY1B1, CXXC5, TFDP2, BMP2K, GCSAML, SLC40A1, KIT, AIF1, LYL1, CD38, ZEB2, NRIP1, RNF130, MAN1A1, ARMH1, DAPK1, SLITRK5, ARHGAP6, HDGFL3, CSF3R, GAPT, SGIP1, SKAP2, LDLRAD2, GUCY1A1, HMGA2, CDK6, ZNF618, PGAP4, SH3RF1, IGF2BP2, FLT3, ANKRD33B, MEF2C, TCF4, TFPI, CHD9, CRACD, JUP, CDH9, CPA3, MGST1, PKIG, ADCY6, CD109, CPED1, YBX3, CCDC88A, MMP2, DACH1, GMPR, GOLIM4, HOXA7, NCF4, HOXA9, P2RX1, SERPINB1, PLAGL1, ZNF99, MMRN1, BTK, ABO, PROM1, PRSS57, GSE1, TIMP3, MYCN, EGFL7, TMT1A, ZBTB16, BEND4, ZMIZ1, NFE2, SPINK2, C1QTNF4, DEPTOR, KLF1, CCDC171, IL18, LIMS1, DIPK1B, HOXA10, HOXA6, TRIQK, IL1B, ACSM3, LHFPL6, IRAK3, CLIC1, ORAI2, HACD1, IFITM3, MYCT1, SLC45A3, MSRB3, F2R, CRHBP, ALDH1A1, ITGA4, ADAM28, ETS2, MPO, CHRM3, ZNF804A, PLEK, CSF2RB, HTR1F, BCAT1, ANOS1, MLC1, TRIM58, NEDD4, CNTLN, VAV3, MYB, LPAR4, MEIS1, ABCC4, COL24A1, SMIM24, ZNF521, BCL11A, CD63, PLSCR4, IGSF10, MCTP2, PIP5K1B, KEL, DOCK1, CPXM1, TPSB2, FES, LMO2, TALDO1, HHEX, ST8SIA6, FADS1, SNCA, KLHL23, CAVIN1, CRISPLD1, AZU1, KHDRBS2, RNF150, CLEC11A, ZMYND8, NME2, LPCAT2, ERG, GATA1, TPSAB1, SEPTIN11, BMAL2, SPTLC3, MECOM, RPS24, SPN, C3orf80, GAPDH, HLA-DRA, PYGL, BAHCC1, TFEC, TAL1, HEMGN, TCEAL9, HGF, PBX1, FCER1A, IQGAP2, ST6GAL2, EMID1, RAB13, DPPA4, SOX4, CD84, SYTL4, CA8, ICAM4, LYN, PRSS23, MED12L, BAALC, MPP1, LMO4, CLGN, GATAD1, STON2, CBFA2T3, PSTPIP2, PRR15, ANGPT1, HOXA5, DDAH2, PCDH9, ZNRF1, HNRNPA1, CPPED1, ATP8B4, SLC27A2, MPIG6B, CYTL1, ZNF385D, IGFBP7, MAP7, SERPING1, RAB37, PALM, DST, CRYGD

Column: 41587_2024_2403_MOESM3_ESM.xlsx-TableS6_IFNb_screen_GEPs-Unnamed_11
Genes (108): SLBP, GUCY1B1, DLGAP5, GINS2, CLSPN, SMC2, ESCO2, PRDX2, UQCRQ, BEX1, KIF18A, KANK2, SEZ6L2, MCM10, ZMYND15, CDCA2, BRCA1, TCN2, CFAP95, CNRIP1, CEP57L1, PBX1, SPDL1, TP53I3, CENPW, AGPAT5, TSPAN13, CA8, PRR11, HELLS, CHEK1, MAL2, LAGE3, PIP5KL1, CDK1, TALDO1, HSPD1, PIR, CKB, ORC6, TCF15, CAVIN1, HOXA7, SPAG6, RAD51AP1, CLGN, TNFRSF11A, CDC25C, POLA1, ATOX1, ETV7, TYMS, ASPM, MEIS1, NDC80, MKI67, NME2, PALM3, STON2, NKAPL, FAM111B, TK1, FAM171B, PTPRN, TFRC, RPS24, TMEFF2, CDC6, LPCAT2, TUBB2B, APLP2, SPINK2, H3C8, NRGN, TMEM256, GOLIM4, ATAD2, SPA17, PCLAF, CDC45, ZNF311, GAS2L3, ZNF844, TTK, SOX4, BLM, XRCC2, TMEM59L, ICAM4, CERS6, ATP6V0A1, BRCA2, VCL, GAPDH, PLS3, TXNIP, STMN1, GNAI1, CEP55, UNC13B, ZNF415, CENPU, CRACD, SMAD5, DST, GGH, PRSS57, ARHGAP18

Column: 41587_2024_2403_MOESM3_ESM.xlsx-TableS6_IFNb_screen_GEPs-Unnamed_12
Genes (145): BIRC2, ITGA4, PIK3R1, CD40LG, SLC2A3, AHI1, RGS1, CTLA4, CD7, ZFP36L2, RTKN2, RPL28, MAF, CD226, PDE4B, NABP1, TSHZ2, PASK, GATA3, OPTN, PYHIN1, SAMSN1, CLEC2D, AFF1, JOSD1, ZNF331, ZFP36, EVI2B, TP53INP1, LIMS1, CYSLTR1, FAM177A1, SYTL3, KLF9, ZNF704, CLDND1, GK, ZBTB38, CD109, GRIP1, CREM, SMCHD1, FOXP3, INPP4B, RGS2, TNFAIP3, DUSP16, ZC3H6, PABPC1, SEMA4D, TSC22D3, FOSL2, CCDC144A, NIBAN1, N4BP1, GABARAPL1, SKIL, RPL7A, SC5D, SESN3, RPS16, ANK3, SRGN, NCOA7, PGAP1, CHN1, CD55, SNX9, FTH1, HELB, JUND, RNF125, CXCR4, BAZ1A, RPS27L, CDKN1B, GPCPD1, MFHAS1, CD84, GPR183, ZC3H7A, ARID5B, LPAR6, IGSF9B, IQGAP2, RGCC, PHACTR2, RPS18, TIGIT, KRT1, CMTM8, TAF1D, SP100, TNFSF8, CCR4, CEP290, EVI2A, PMEPA1, ICOS, TBC1D4, CFLAR, ZEB1, RORA, ARAP2, ST8SIA1, TSPYL2, KLF6, KLF2, EEF2, PTGER4, CIRBP, LPP, MIS18BP1, TRIM38, PKIA, AP3M2, ZDBF2, TENT5C, SMC4, BIRC3, CD2, SP140, GPRIN3, SLFN11, CALD1, CMSS1, PDCD4, CLIP1, FBXO22, PDE4D, IKZF2, SLA, SYNE2, ODF2L, F5, ATXN1, CEP135, YPEL5, KDM5B, GOLGB1, TAGAP, IL7R, RPL23, SLFN5, ITGB1

Column: 41587_2024_2403_MOESM3_ESM.xlsx-TableS6_IFNb_screen_GEPs-Unnamed_13
Genes (123): HLA-DRA, SAT1, BEND4, EPB41L2, HLA-DQA1, KCNC3, BIRC3, CD83, CD74, NR4A1, EBF1, IRF4, GNG7, LYN, FTH1, TSPAN13, FNBP1L, CST3, NR6A1, GGH, UBL5, KHDRBS2, LMNA, HELLS, STX7, JUP, KPNA2, COTL1, TCF4, SEZ6L2, AP2S1, CD79A, ATP6V0A1, NTNG1, HSP90B1, NEU1, H1-10, CKS2, PTTG1, FAM111B, BRI3BP, EVI5, PEG10, MT1G, CLEC17A, SWAP70, UACA, CYRIA, SYAP1, HERPUD1, H1-3, NBEA, ANXA5, G6PD, RPS5, PKM, GCDH, MYL6, EEF2, OAZ1, HYCC1, CALR, H3C10, SLC25A4, PRDX1, ARL6IP1, ATP6V1D, DDAH2, ID3, SYT1, IRF8, CDC37, RAD9A, CETN2, LGMN, TTK, CCDC47, RUBCNL, COX6A1, BASP1, APLP2, TOP2A, DSP, TALDO1, FLNA, H3-3B, MT2A, SQLE, LGALS1, CYCS, CENPU, ARRDC4, EZR, GPN3, ATP6V0D1, VCL, CKB, STRBP, ONECUT2, RAB3C, IFI30, TUBB2B, H1-2, GAPDH, ECHS1, NDUFA2, PCMT1, REL, SMIM14, HLA-DRB1, MKNK2, HSP90AB1, SQSTM1, MT1X, FTL, JCAD, SYT11, HLA-DPA1, JPT1, ASMTL, MS4A1, CLCN4, TPI1

Column: 41587_2024_2403_MOESM3_ESM.xlsx-TableS6_IFNb_screen_GEPs-Unnamed_14
Genes (238): DOCK10, BST2, IFI44L, CARD16, VPS37B, SCARB2, ME2, NMI, CIB1, PI4K2B, RPS29, IKZF3, STING1, DDX60L, PSMB9, IFI6, RSAD2, MX1, RIGI, GPR155, CYTIP, ADAR, GBP2, IFIT3, TDRD3, SBK1, DNAJA1, S100A11, SYTL2, EZR, PALM2AKAP2, STAT2, DDX60, ACTG1, CD8A, N4BP1, GIMAP2, TRIM14, FAM107B, STAT1, ECE1, ZBP1, VMP1, OAS2, PARP14, LY6E, RPL11, OAS3, LYSMD2, CLEC2B, IFI16, APOBEC3C, MT2A, GIMAP6, DNAJC15, SP100, SP140L, PARP12, RPL14, SQOR, GIMAP7, OPTN, BTG3, IFI35, PARP9, IFIH1, HELB, RPL39, MAF, OAS1, MYL12A, SYNE2, ANXA1, TENT5A, ATP10A, APOBEC3H, HSH2D, EEF1A1, SPATS2L, RPL34, KIAA0040, CLIP1, SCLT1, BIRC2, ZC3HAV1, CHMP5, GIMAP4, DYNLT1, TMSB10, RPAP3, ACTB, HSP90AA1, PTMA, TRANK1, GIMAP5, TRIM21, SOCS1, ATOSA, ENDOD1, EEIG2, CTSC, APOL6, DRAP1, IPCEF1, EPSTI1, TRIM34, KLRD1, CD8B, C21orf91, SAMD9, SAMHD1, PATL2, RAP2B, ISG15, TANK, IFIT2, HSPA8, PTGER4, FASLG, TRAFD1, TNFSF10, KLRK1, HIF1A, ARHGEF3, DTX3L, TRIM22, AIM2, TRIM56, LAP3, AIMP1, ZCCHC2, IFITM2, SP140, CASP1, LGALS9, RPS3A, CCL5, RPS19, WARS1, TPT1, UPP1, RPL10A, FGFBP2, UBQLN2, GZMH, PSMB8, LPIN2, SETBP1, TMEM123, CXCL10, SERPINB6, JUN, SP110, GBP5, UBE2L6, CD2, APOBEC3G, GPR180, SLC39A10, BAZ1A, IL32, USP18, GBP4, TRIM5, TMEM140, ZNFX1, PRF1, CD69, CMPK2, SLAMF7, TRIM25, PLAAT4, CCND2, SLFN5, RIF1, NABP1, PHIP, MX2, RPS12, IFIT1, NUB1, PIM1, OASL, UFL1, TCF7L2, CLIC3, FCRL3, XRN1, SERPINB1, PPM1K, PRKD2, XAF1, RNF213, RBM43, PMEPA1, ZNF267, NKG7, L3MBTL3, RPL6, UBC, CCR5, HERC6, LAMP3, IFI44, GIMAP8, LAG3, PTMS, APOL1, PHF11, HIVEP2, RBCK1, SAMD9L, SAT1, IRF7, SHFL, NT5C3A, PYURF, PML, GZMB, ODF2L, RPL21, GNLY, PNPT1, PLSCR1, SMCHD1, IFITM1, MCOLN2, EIF2AK2, HELZ2, GBP1, ISG20, USP25, RTP4, APOL2, IFIT5, THOC7, HERC5, YWHAQ

Column: 41587_2024_2403_MOESM3_ESM.xlsx-TableS6_IFNb_screen_GEPs-Unnamed_15
Genes (167): ITGA6, RPL22, CD55, DHCR24, RPS13, CEP63, LDHB, YBX1, RPS16, CD28, CHML, HSPH1, TPT1, LTB, RPS17, CAMSAP2, TRABD2A, SATB1, RPL28, EEF1B2, AQP3, GNAQ, MTHFD2, PUS7, PIP4P2, LDLR, LRRC58, CKS1B, RPL39, RPL9, RPS5, SPTBN1, RGS10, RPL14, TARS1, CERS6, CCND2, PKIA, IMPDH2, RPS29, COTL1, SYNE3, CIRBP, PAG1, LEF1, TOB2, OXNAD1, H2AX, PTPRK, KLHL34, RPL23, NME2, EIF2S2, AFAP1L1, RASGRF2, RPL5, CD7, HSP90AA1, NCOR2, PECAM1, MID1IP1, CD8B, RPLP1, HSPA8, RPL34, DPP4, CMTM8, LRRN3, RACK1, HSPD1, RPL18A, NELL2, SLC36A4, PPAT, RPL10, C12orf57, GYPC, RPL11, PTMA, SCD, PKM, RPS18, EEF2, FKBP4, SFXN1, RPL12, SLC7A8, MAL, FLT3LG, ADI1, CCR7, TUBA1B, RPL6, RPL32, GLT8D2, DNAJA1, RPS19, RETREG1, DGKA, RPL13A, RPL31, SESN3, NPC2, RPS6, RPL13, LRRC8D, CAMK4, RPS9, TCEAL9, HSP90AB1, BNIP3, NRCAM, EPB41L2, APEX1, HEXIM1, FAM184A, TCF7, NUCB2, ACTN1, NSA2, RPS20, RPS12, SREBF1, RPS8, ERF, GCNT4, CD27, SERINC5, BTLA, PHGDH, NPM3, PDE3B, RPL10A, PABPC1, RPLP0, ZNF26, RPL21, RPSA, RCC1, GTF3A, SPEN, TESPA1, PPA1, MTHFD1L, TOP1MT, RPS2, DDX21, PSAT1, NT5E, CD9, H2AZ1, RPS3A, RPLP2, NPM1, RPL18, FABP5, AXIN2, ATF4, NAP1L1, RASD1, RCAN3, EEF1G, FAM107B, RPS28, EEF1A1, BEX3, SCML1

Column: 41587_2024_2403_MOESM3_ESM.xlsx-TableS6_IFNb_screen_GEPs-Unnamed_16
Genes (65): NKG7, EXOC6, SLFN5, SYTL2, IL2RB, PLCG2, GNLY, CD38, TXNIP, CD226, CEP78, AHI1, PIK3R1, NUCB2, PLAC8, PDE3B, ABCB1, KLRC3, CCDC144A, LYZ, ITPR2, LPP, SYNE2, MAP3K1, KLRD1, SPON1, SERPINB6, TXK, GOLGB1, FCGR3A, TYROBP, KLRC1, SLAMF7, PCNX4, ARHGEF12, HYCC1, IKZF2, TRIM56, KLRC4, SH2D1B, CEBPD, KLRF1, GZMA, SLC35E3, ID2, ANGPT2, CD74, GATAD1, REV3L, KLRK1, ZBTB16, FCMR, NFIA, GFOD1, A2M, LYST, PATL2, MYBL1, KLRG1, ATP8B4, KLRC2, LAT2, RPAP2, PRF1, CD63

Column: 41587_2024_2403_MOESM3_ESM.xlsx-TableS6_IFNb_screen_GEPs-Unnamed_17
Genes (166): N4BP1, BCL2L11, MCUB, TRAT1, RPS13, DDI2, RPLP0, RPL28, PDE4B, RPLP2, CD2, RPS28, CLEC2B, DARS1, ZBTB38, L3MBTL3, TRMT10C, RPL39, RPS2, SQSTM1, GAPDH, PDCD4, GOLGB1, GIMAP7, TMSB10, METRNL, ARID5B, BIRC3, BAX, GPR171, ICOS, LUZP1, RPS29, KDM7A, RPL14, S100A11, NABP1, RGCC, NAP1L1, RPS3A, MXI1, GIMAP5, DTHD1, RPS27L, ATOSA, SYNE2, ATXN1, SYAP1, TP53INP1, RPL6, NIBAN1, EEF1B2, NR4A2, RGS2, NPM1, DUSP10, FAM107B, PPDPF, ABLIM1, RIF1, THOC7, CCDC59, RPS9, IFI16, RPL5, RPS19, HMGN2, RPL9, DUSP16, IL32, RPL31, PYURF, EEF2, PLEKHO1, PABPC1, ITM2A, COTL1, RPL32, GPR183, CFAP97, RGS1, CXCR4, ADAR, CLDND1, PHACTR2, ANK3, ANXA1, OPTN, RACK1, RPS12, CHMP5, CD4, RPLP1, TPT1, TNFAIP3, PIK3R1, RPL18, LDHA, RPL13A, CREM, PDE3B, SAMSN1, RALA, RPS6, TBC1D4, ST8SIA1, KDSR, SMCHD1, RPL10, TENT5C, EEF1G, RPL10A, PIK3CA, TIGIT, CCND2, FTH1, ZC3H6, CRIP1, GIMAP4, PTMA, NUB1, IL7R, RPL13, RPS8, RPS16, VIM, RPL11, GZMK, HIF1A, RPS20, UBC, EZR, TGFB1, RPL22, TRIM14, RCAN3, KLF2, EEF1A1, SMC4, RPS18, PMEPA1, RAP2B, HMGB2, LYST, SLC2A3, CYTIP, H1-10, CKAP2, BAZ1A, DUSP2, TC2N, RPSA, RPL34, TRPS1, CIB1, SNX9, RPL12, LIMS1, PFDN4, RPL21, RPL18A, KNOP1, SH2D1A, ARRDC3, SLA, MAF

Column: 41587_2024_2403_MOESM3_ESM.xlsx-TableS6_IFNb_screen_GEPs-Unnamed_18
Genes (175): XCL2, NANS, RPLP2, TPT1, RPS3A, PLP2, HSPA8, STIP1, ODC1, RPS9, H2AZ1, MARCKSL1, POLR2L, HEXIM1, DNAJC25, RPL14, BHLHE40, NCOR2, LLPH, GFPT1, STARD3NL, RPS18, SP100, PPA1, KPNA2, RPL13, RPL32, H2AX, TOB2, FKBP4, NKG7, PKM, HSPH1, RLF, EEF1A1, CEBPG, GOLGB1, LRTM3, NAP1L1, ATF1, RPL9, MIB2, BACC1, CCND2, CIRBP, RPL31, FGFBP2, SNRNP27, IDI1, RPS17, S100A4, PLEKHO1, LDHA, DNAJA1, PTMA, RPL22, CKS1B, S100A11, PPP1R14B, RPL11, STMN1, TAF3, RPL34, RPL21, NPM1, PLEKHF1, GTF3A, SQSTM1, RPSA, SUMO3, HSP90AB1, GZMH, RPL12, SPEN, H2BC9, RPS16, CRELD2, ITM2C, ZC2HC1A, RPS28, SYNGR1, EZR, HSP90AA1, NME2, CDK2AP1, ATF4, GPATCH11, PHPT1, GAPDH, TMSB10, TARS1, RPS27L, RPL13A, PPP1R18, TUBB4B, SCOC, NPC2, TUBA1B, CRIP1, TPM4, RPL10A, RPS2, NSA2, RPS19, PLIN2, PSMB8, SOCS2, GZMB, RFLNB, PPDPF, FKBP5, RPLP0, YWHAQ, CYP51A1, SLC3A2, RPL28, MRPS6, SLAMF1, H1-5, ADAR, EEF2, YWHAH, YBX1, SHMT2, PTMS, CCL4, GADD45B, SLC16A1, EIF2S2, LGALS1, RPL23, FAM107B, RPS5, OTUD3, RPL18, ZBTB2, TGFB1, IFITM2, RPS8, EEF1B2, RPL6, UBC, H1-1, SNIP1, TNF, RPL5, RPLP1, HSPD1, RPS6, UBXN2A, RPAP3, BAX, H2AC25, RPS13, RPL18A, RPL10, ACTB, TUBB2A, CCNB1IP1, LY6E, CD63, USP8, RACK1, RPS20, HSPA5, FAM222A, FSD1L, NFKBIA, C12orf57, CKS2, IL32, RPS12, RPL39, RPS29, EEF1G

Column: 41587_2024_2403_MOESM3_ESM.xlsx-TableS6_IFNb_screen_GEPs-Unnamed_19
Genes (112): LGALS9, SCO2, MEF2A, SERPING1, OASL, SAMHD1, LMNB1, NMI, OAS1, CGAS, APOL1, WARS1, MYL12A, DEK, SAMD9L, LY6E, STAT1, PSMA2, MX1, DNAJA1, IFI35, SAMD9, JAK2, LMO2, PSMB10, RSAD2, ISG20, LYN, NUB1, TNFSF10, MARCKS, LILRB1, SRGAP2, EHD4, TYROBP, MT2A, RAB31, FGD2, MNDA, IFITM3, ST3GAL5, SERPINB1, PARP14, LPCAT2, RABGAP1L, LAP3, NT5C3A, SPATS2L, OAS2, GBP2, STOM, ASCL2, IFITM2, IRF7, GBP4, TMSB10, GBP5, GMPR, TENT5A, CALHM6, LYSMD2, APOBEC3G, GBP1, PSME2, TGFB1, UBE2L6, TNFSF13B, PLEKHO1, HERC5, MX2, SSB, CARD16, SQOR, SOCS1, BLVRA, RNF213, DENND1B, ISG15, CD2AP, RTCB, NCF1, HESX1, SCIMP, APOBEC3A, CXCL10, VAMP5, IFIT2, GCH1, EPSTI1, IFIT3, TYMP, XRN1, ATF5, KIAA0040, MYOF, RIGI, APOL2, CMPK2, IFI44, IFIH1, TRAFD1, ETV7, MCUB, TFEC, SECTM1, IL1RN, CASP4, PSMA4, GNB4, USP18, DYNLT1, IFIT1
